Paper: PMC6824104
Gene lists read by software from the paper's tables and supplementary files (Rummagene). Names were converted to human gene symbols, whatever the organism studied; row order is not kept.

Column: 12943_2019_1072_MOESM5_ESM.xlsx-Differently_expressed_circRNAs-Unnamed_12
Caption: using the circRNA microarray (Arraystar Human circRNA Array V2) (Fig. 1a). A total of **5**  Additional file 5: Table S4. Differently expressed circRNAs expression profiles in ccRCC via microarray
Genes (68): LMNB2 RBMS2 S100A2 ATOX1 RPS11 GLIS3 ZNF880 SNX5 LRCH1 BCL7A RGL3 NPRL3 SAMD11 ZNF514 NR2C2 ABCC1 SLC8A1 TNPO2 POLR2A BRD4 CANX ZNF292 LMF1 CACTIN ICAM1 TTLL13 ETS1 ADGRE1 TJAP1 PROSER3 HMBOX1 CRIM1 ATP1A1 FGGY RAB11FIP3 MCM7 STARD9 RPL39 RABGGTA HSPG2 MT-ND5 ATP5F1A PPP1R12C HGS SIAE BNC2 IFI16 RNF10 GLB1 CDK14 ARSL BOP1 AMOTL1 GXYLT1 IL20RB LIN52 TRIM62 MYH9 CNIH3 DENND1A DHRS1 COL1A1 CMSS1 VPS8 PEX6 AKT3 DNPH1 CNIH2
